Gene lists read by software from the paper's tables and supplementary files (Rummagene). Names were converted to human gene symbols, whatever the organism studied; row order is not kept.

Genes (23): DDOST, FUT8, GMDS, MAN1B1, MAN1C1, MGAT1, MGAT4A, MGAT5, MGAT5B, MPI, NEU4, RPN1, ST3GAL2, ST3GAL3, ST3GAL4, ST3GAL5, ST6GAL1, ST6GALNAC2, ST6GALNAC3, ST8SIA1, ST8SIA2, ST8SIA4, TUSC3
Column: PIN-76-0.nxml-Table_3-Gene_symbol

Genes (26): ALG1, ALG10, ALG10B, ALG11, ALG12, ALG13, ALG14, ALG1L2, ALG2, ALG3, ALG5, ALG6, ALG8, ALG9, CMAS, DAD1, DDOST, DOLK, DOLPP1, DPAGT1, DPM1, DPM2, DPM3, EDEM1, EDEM2, EDEM3
Column: PIN-76-0-s001.pdf-2-Gene

Genes (20): GMDS, GMPPA, GMPPB, GNE, GPI, MAN1A1, MAN1A2, MAN1B1, MAN1C1, MAN2A1, MAN2A2, MGAT1, MGAT2, MGAT3, MGAT4A, MGAT4B, MGAT4C, MGAT4D, MGAT5, MGAT5B
Column: PIN-76-0-s001.pdf-4-GANAB

Genes (29): C2, C3, C4A, C5, C6, NEU2, NEU3, NEU4, OST4, PMM2, RFT1, RPN1, RPN2, SLC35C1, SRD5A3, ST3GAL1, ST3GAL2, ST3GAL3, ST3GAL4, ST3GAL5, ST3GAL6, ST6GAL1, ST6GAL2, ST8SIA1, ST8SIA2, ST8SIA3, ST8SIA4, ST8SIA5, ST8SIA6
Column: PIN-76-0-s001.pdf-6-NEU1

Genes (6): ABO, B3GALT5, HAS1, KLB, MAN1C1, POMGNT2
Column: PIN-76-0-s001.pdf-11-Unnamed_2

Paper: PMC12835967
